Paper: PMC4544548
Source: Rummagene, which extracts columns of genes from supplementary tables. Genes are given as human symbols even where the study used another organism, and not in the table's order.

Column: 40279_2015_Article_309.pdf-2-ACTN3
Genes (5): PPARA, PPARGC1A, AMPD1, BDKRB2, ADRB2
